Gene lists read by software from the paper's tables and supplementary files (Rummagene). Names were converted to human gene symbols, whatever the organism studied; row order is not kept.

Genes (6): THRB AKR1C2 APOA2 KIF11 MAPKAPK2 PIM1
Column: biomolecules-10-00916.nxml--Target_Name_1
Caption: As shown in **Table 5**  Identification of potential protein targets of (−)-β-caryophyllene, (−)-germacrene D, α-humulene, and bicyclogermacreneMAPKAPK2BMP-2AKR1C2Caspase-7PIM1Steroid sulfataseTHRBSerum albuminKIF11ApoA-II

Paper: PMC7357012
